Paper: PMC11706214
Gene lists read by software from the paper's tables and supplementary files (Rummagene). Names were converted to human gene symbols, whatever the organism studied; row order is not kept.

Column: jem_20240592_tables2.xlsx-Table_S2-Unnamed_4
Genes (8): CSPG4, KDR, LHX2, MCAM, PDPN, PECAM1, PTPRC, WT1
